Paper: PMC11101873
Source: Rummagene, which extracts columns of genes from supplementary tables. Genes are given as human symbols even where the study used another organism, and not in the table's order.

Column: main.nxml-Table_3-Protein_name
Genes (12): DDX3X ELAVL1 HNRNPA1 HNRNPA2B1 HNRNPC HNRNPK HNRNPL HNRNPU ILF3 SRSF1 TIAL1 U2AF2
